Gene lists read by software from the paper's tables and supplementary files (Rummagene). Names were converted to human gene symbols, whatever the organism studied; row order is not kept.

Genes (11): GCAT ASRGL1 ACAT1 MSRA DCT IDO1 ACAD8 OGDH AUH AADAT ADI1
Column: mmc4.docx-0-Supplementary_Table_4_Metabolism-related_genes_of_nine_EAAs_and_combined_gene_set_EAAs_metabolism_1
Caption: Multimedia component 4

Genes (11): AASDHPPT MTAP IDO2 FAH APIP ACMSD ALDH6A1 PHGDH BCAT2 PHYKPL BCAT1
Column: mmc4.docx-0-Supplementary_Table_4_Metabolism-related_genes_of_nine_EAAs_and_combined_gene_set_EAAs_metabolism_2
Caption: Multimedia component 4

Genes (12): BHMT BCAT1 BCAT2 KMO AASS PIPOX HACL2 GSTZ1 RIDA MTHFD1 AFMID HMGCL
Column: mmc4.docx-0-Supplementary_Table_4_Metabolism-related_genes_of_nine_EAAs_and_combined_gene_set_EAAs_metabolism_3
Caption: Multimedia component 4

Genes (11): BCAT2 ATP7A HGD BHMT2 HMGCLL1 SLC25A21 SDS HMGCL ALDH7A1 KYNU MTHFD2L
Column: mmc4.docx-0-Supplementary_Table_4_Metabolism-related_genes_of_nine_EAAs_and_combined_gene_set_EAAs_metabolism_4
Caption: Multimedia component 4

Genes (11): ENOPH1 CRYM GCDH HIBADH HPD TDO2 ACAD8 IVD HMGCLL1 SDSL MTHFR
Column: mmc4.docx-0-Supplementary_Table_4_Metabolism-related_genes_of_nine_EAAs_and_combined_gene_set_EAAs_metabolism_5
Caption: Multimedia component 4

Genes (12): IVD IYD HIBCH ALDH6A1 GNMT DLD MCCC1 HAAO DCT ASRGL1 IL4I1 MTR
Column: mmc4.docx-0-Supplementary_Table_4_Metabolism-related_genes_of_nine_EAAs_and_combined_gene_set_EAAs_metabolism_6
Caption: Multimedia component 4

Genes (12): MAT1A MCCC1 IYD IDO1 HACL2 HIBADH FAH PAH KYAT1 DLST MCCC2 MTRR
Column: mmc4.docx-0-Supplementary_Table_4_Metabolism-related_genes_of_nine_EAAs_and_combined_gene_set_EAAs_metabolism_7
Caption: Multimedia component 4

Genes (11): MCCC2 TH MRI1 PAH IDO2 HIBCH AADAT GCDH TAT SMS GSTZ1
Column: mmc4.docx-0-Supplementary_Table_4_Metabolism-related_genes_of_nine_EAAs_and_combined_gene_set_EAAs_metabolism_8
Caption: Multimedia component 4

Genes (10): KMO ADI1 GCAT PCBD1 HYKK AASDHPPT MSRA THAP4 TH HGD
Column: mmc4.docx-0-Supplementary_Table_4_Metabolism-related_genes_of_nine_EAAs_and_combined_gene_set_EAAs_metabolism_9
Caption: Multimedia component 4

Genes (10): OGDH KYAT1 AASS QDPR APIP THAP4 HPD PHGDH MTAP TYR
Column: mmc4.docx-0-Supplementary_Table_4_Metabolism-related_genes_of_nine_EAAs_and_combined_gene_set_EAAs_metabolism_10
Caption: Multimedia component 4

Genes (9): MTHFD1 TAT KYNU BHMT PHYKPL ALDH7A1 TYR RIDA IL4I1
Column: mmc4.docx-0-Supplementary_Table_4_Metabolism-related_genes_of_nine_EAAs_and_combined_gene_set_EAAs_metabolism_11
Caption: Multimedia component 4

Genes (6): BHMT2 PIPOX TDO2 CRYM KYAT1 MTHFD2L
Column: mmc4.docx-0-Supplementary_Table_4_Metabolism-related_genes_of_nine_EAAs_and_combined_gene_set_EAAs_metabolism_12
Caption: Multimedia component 4

Genes (6): ENOPH1 DLD SLC25A21 PAH ACMSD MTHFR
Column: mmc4.docx-0-Supplementary_Table_4_Metabolism-related_genes_of_nine_EAAs_and_combined_gene_set_EAAs_metabolism_13
Caption: Multimedia component 4

Genes (5): DLST MTR AFMID GNMT PCBD1
Column: mmc4.docx-0-Supplementary_Table_4_Metabolism-related_genes_of_nine_EAAs_and_combined_gene_set_EAAs_metabolism_14
Caption: Multimedia component 4

Genes (5): QDPR MAT1A GCDH MTRR ATP7A
Column: mmc4.docx-0-Supplementary_Table_4_Metabolism-related_genes_of_nine_EAAs_and_combined_gene_set_EAAs_metabolism_15
Caption: Multimedia component 4

Genes (5): HYKK SMS HAAO MRI1 TAT
Column: mmc4.docx-0-Supplementary_Table_4_Metabolism-related_genes_of_nine_EAAs_and_combined_gene_set_EAAs_metabolism_16
Caption: Multimedia component 4

Paper: PMC8873954
